Source: Rummagene, which extracts columns of genes from supplementary tables. Genes are given as human symbols even where the study used another organism, and not in the table's order.

Genes (7): KLRK1, TNFSF10, C11orf65, KLRC1, NCR3, KIR2DS4, CXCL10
Column: CEJI-46-45402.nxml--Parameters
Caption: C virus. Generally, these phenotypic changes were consistent with those described in other studies (**Table 4**)  Parameters of NK cells examined in the current study and assessed by other authors. Arrows indicate alterations observed among chronically HCV-infected patients and changes after the successful therapy with DAAIn the literatureKIR2DS4(CD158i)MFINKG2DNKp30KIR2DL2/DL3 (CD1586)NKG2ATRAILGranzyme BCXCL10

Paper: PMC8808305
